Paper: PMC5222606
Source: Rummagene, which extracts columns of genes from supplementary tables. Genes are given as human symbols even where the study used another organism, and not in the table's order.

Column: v1.xml-Table_1-Name
Genes (8): SUZ12, EZH2, TET2, ATRX, DNMT3A, CTCF, HDAC1, TET1
